Paper: PMC11965166
Source: Rummagene, which extracts columns of genes from supplementary tables. Genes are given as human symbols even where the study used another organism, and not in the table's order.

Column: 775_2025_Article_2111.nxml-Table_1-Unnamed_0
Genes (9): SNCA, APP, PSEN2, ACHE, MAPT, BACE1, PSEN1, BCHE, BDNF

Column: 775_2025_Article_2111.nxml-Table_2-Gene
Genes (10): PSEN2, BDNF, ACHE, PSEN1, APP, BACE1, BCHE, APOE, MAPT, SNCA

Column: 775_2025_2111_MOESM1_ESM.docx-0-Gene
Genes (50): NGF, IDE, PICALM, ALB, SNCA, APBB1, CREB1, APOE, GAPDH, PSENEN, MAPT, SYP, NEFL, ACHE, CLU, INS, ACTB, ABCA7, TARDBP, ADAM10, TREM2, IAPP, GRIN2B, BCHE, HTT, IL6, AKT1, SIRT1, CHAT, MAOB, CDK5, APH1A, BDNF, RBFOX3, DLG4, GFAP, APP, NCSTN, IL1B, SORL1, YWHAQ, BACE1, PRNP, PSEN1, BIN1, PSEN2, AIF1, CASP3, SOD1, TNF
